Source: Rummagene, which extracts columns of genes from supplementary tables. Genes are given as human symbols even where the study used another organism, and not in the table's order.

Genes (11): DHRS7B, SCP2, TOP1MT, GPD2, CPT1B, SIRT3, GSTK1, GFM1, CASP8, DMPK, TK2
Column: 10-1055-s-0045-1812892.nxml-Table_2-Exposure

Paper: PMC12672120
